Paper: PMC12301028
Source: Rummagene, which extracts columns of genes from supplementary tables. Genes are given as human symbols even where the study used another organism, and not in the table's order.

Column: life-15-01150.nxml-Table_3-Gene
Genes (9): SLCO1B1 NR2F2 PRMT6 JMJD1C PPP1R21 SHBG GCKR ZBTB10 BAIAP2L1
